Source: Rummagene, which extracts columns of genes from supplementary tables. Genes are given as human symbols even where the study used another organism, and not in the table's order.

Genes (1074): AAMP, AARD, ABCA5, ABCA9, ABCB6, ABCG1, ABHD4, ABHD5, ABHD8, ABLIM2, ACAA2, ACADM, ACAN, ACAP1, ACAT1, ACBD4, ACOT2, ACP3, ACTA2, ACVR1C, ADA, ADAM12, ADAM19, ADAMTS15, ADAMTS2, ADAMTS7, ADAP2, ADGRA1, ADGRA2, ADGRE1, ADH7, ADORA2B, ADRB2, AGPAT2, AHSP, AK3, AKAP11, ALAS2, ALCAM, ALDH3B1, ALDH5A1, ALDOC, ALG14, ALS2CL, AMDHD2, AMIGO1, ANGPT2, ANGPTL4, ANK1, ANKRD1, ANKRD13A, ANKRD50, ANKRD6, ANPEP, ANTXR1, AOX1, APLNR, APOBEC1, APOE, APPL2, APRT, AQP1, ARAP3, ARFRP1, ARHGAP10, ARHGAP18, ARHGAP45, ARHGDIB, ARHGEF6, ARID3B, ARL11, ARMC9, ARPP21, ARSB, ARSJ, ARTN, ASAP1, ASIC2, ASS1, ATF4, ATG5, ATG9B, ATP1A1, ATP6V1A, AXL, B3GALNT1, B3GNT5, B3GNT8, BACH2, BAG5, BAIAP2, BARX2, BBX, BCAR3, BCAT1, BCL11B, BCL2, BCL6B, BDH2, BDKRB1, BGN, BMI1, BMP4, BMP5, BMP7, BNC2, BNIP3L, BOK, BOLA1, BRD3, BST2, BTBD3, C1QA, C1QB, C1QC, C1QTNF3, C1QTNF4, CACHD1, CACNA1C, CACYBP, CADPS, CALML4, CARD10, CASK, CASP7, CAV1, CAVIN2, CAVIN3, CBR3, CBX7, CCDC12, CCDC80, CCDC88B, CCL27, CCN4, CCND2, CCND3, CCNE1, CD14, CD200, CD33, CD34, CD86, CD9, CD93, CDA, CDCA7L, CDH23, CDH3, CDH4, CDH5, CDH6, CDHR5, CDON, CDR2, CEACAM1, CENPV, CEP41, CEP78, CHKA, CHRND, CHRNE, CHST3, CHST5, CHST7, CHST8, CISH, CIZ1, CKB, CLCNKA, CLDN1, CLDN23, CLDN3, CLDN5, CLEC2D, CLEC7A, CLOCK, CNN3, CNR1, CNTNAP4, COBL, COL15A1, COL16A1, COL1A1, COL1A2, COL23A1, COL3A1, COL4A5, COL5A1, COL6A1, COL6A2, COL8A1, COLEC12, CORO1A, CPA3, CPA5, CPE, CPM, CPNE7, CPQ, CRABP1, CREB5, CRISPLD2, CRYBA4, CSF1, CSF1R, CSF2RA, CSRP2, CTDSPL, CTNNAL1, CTNNBL1, CTRB1, CTSC, CTSD, CTSH, CTSK, CTSS, CUX2, CX3CR1, CXCL12, CXCL16, CXCR4, CYB5A, CYB5R3, CYFIP2, CYP2S1, CYP7B1, DAB2IP, DBP, DCAKD, DCBLD1, DCN, DCTD, DCX, DDIT4L, DENND1A, DENND2B, DENND2C, DGAT1, DIO2, DIRAS1, DKK3, DLL1, DMRTA2, DNAH1, DNASE2, DOC2B, DOCK10, DOCK8, DOCK9, DOK1, DOK3, DOK5, DOLPP1, DPT, DPYSL3, DRP2, DSP, DTNA, DTNBP1, DTX4, DUSP10, DUSP14, DUSP23, DYNC1I1, DYNC2I2, DYNLT2, DYSF, EBF1, ECE1, EDNRA, EFHD1, EFNA1, EFNB2, EGFR, EGLN1, EGR2, EHD3, EHD4, EIF3J, ELAVL2, ELOVL1, ELOVL6, EMB, EMCN, EMILIN1, EMP2, EN1, ENC1, ENDOD1, ENPP1, ENPP2, ENTPD2, ENTPD3, EPB41, EPGN, EPHA3, EPHA4, EPHA8, EPHB2, EPHB4, EPHB6, ERCC1, ERRFI1, ESPN, ESRRB, ETS2, ETV1, ETV4, EXOC4, EYA1, EYA2, EZR, F2, F3, FAM234A, FARP2, FARSB, FAT3, FBLN2, FBN1, FBN2, FBXO16, FBXO32, FBXO36, FBXO44, FBXW7, FCHSD2, FCMR, FDPS, FECH, FEM1C, FEZ1, FGD2, FGF8, FGFR4, FKBP9, FLNA, FLRT1, FLRT2, FLRT3, FLT1, FMNL2, FMNL3, FN1, FOSL2, FOXO1, FRK, FST, FSTL1, FUT4, FUT8, FZD3, G0S2, G3BP2, GAB1, GAB3, GADD45G, GADL1, GAL, GALE, GALK1, GALNS, GALT, GARNL3, GATA2, GATA3, GBP1, GBX2, GCAT, GDF10, GDF3, GDNF, GDPD1, GDPD3, GHR, GHRL, GIPC2, GJA1, GLDC, GM2A, GNAI1, GNAO1, GNB4, GNG11, GNG13, GNG2, GOLIM4, GOLM1, GPC1, GPC6, GPHA2, GPIHBP1, GPR149, GPR183, GPR34, GPR65, GPRC5A, GPT2, GREB1, GREM1, GRHPR, GRIA1, GRIP1, GRK5, GSTM1, GSTO1, GULP1, GYPA, GYPC, H1-2, H2AX, H2BC11, H2BC12, H2BC15, H2BC9, H3-3A, H4C9, HACD1, HACD2, HACL2, HAGH, HAGHL, HAVCR2, HDAC5, HEATR5A, HEPH, HERC3, HIC1, HINT2, HIP1R, HMOX1, HOXA11, HOXB2, HOXB4, HOXB5, HOXB7, HOXC6, HOXC9, HOXD4, HOXD8, HOXD9, HPGD, HS3ST3A1, HSD17B11, HSD17B2, HSD17B7, HSPG2, HTATIP2, HTR2B, HTRA1, HTRA3, HVCN1, IAPP, ICA1, ID4, IER5L, IFIT2, IFNGR1, IGF1, IGF2BP1, IGFBP5, IL10, IL10RA, IL12A, IL13RA1, IL15, IL16, IL18RAP, IL24, IL2RG, IL7R, IMP3, INPP1, INPP5D, INSIG2, IQSEC3, IRAG1, IRAG2, IRF5, IRF6, IRX3, ISL1, ISYNA1, ITGA5, ITGB7, ITM2A, ITPK1, ITPR1, ITPR3, IVD, JADE1, JAKMIP1, JDP2, KCNB1, KCNH1, KCNH5, KCNJ12, KCNK1, KCNK13, KCNK2, KCTD15, KHK, KIF13A, KIF21A, KIF26B, KIF3C, KIF5C, KIRREL3, KIT, KLF5, KLF9, KLHL6, KRT19, KRT23, KRT7, KRT8, KRTCAP3, LAMA5, LARGE1, LARP6, LAT2, LBH, LCP2, LDAF1, LDHB, LEPROT, LGALS9, LHFPL2, LHFPL6, LIMS2, LIX1, LMTK1, LOX, LOXL1, LPAR2, LPIN3, LRIG1, LRIG3, LRP1, LRP2, LRRC28, LRRK1, LRRN3, LRTM1, LSP1, LTBP4, LTC4S, LY75, LYL1, MAGI3, MAL, MAMDC2, MAN1C1, MAN2A1, MAN2B1, MAOB, MARCKSL1, MARVELD3, MATN1, MBNL1, MBNL2, MCC, MCOLN2, MDFIC, ME2, MELTF, MEST, MFAP3L, MICAL2, MICAL3, MID1IP1, MKRN2, MMP2, MMP9, MMRN2, MNS1, MOGAT1, MPP3, MRGPRF, MRPS5, MSC, MSI2, MSLN, MSN, MSRB2, MSTO1, MTREX, MTTP, MXRA7, MXRA8, MYH10, MYL3, MYL9, MYO1F, MYO1G, MYO5B, MYO7B, NAB1, NAV1, NCF2, NCF4, NCKAP1L, NDN, NDRG3, NDUFS3, NECTIN3, NEDD4L, NEK8, NELFCD, NFIB, NFIX, NHLRC1, NIPA1, NIPAL2, NIPAL3, NIPSNAP1, NIT1, NKX2-3, NKX2-5, NLRP6, NME7, NNMT, NOD1, NOL4, NOTCH4, NPAS2, NPC2, NPPB, NPY1R, NQO2, NR1D1, NR1H4, NR1I4, NR2F1, NRBP2, NRN1, NRP1, NRROS, NSG1, NSMCE3, NT5E, NUDT11, NUDT14, NUDT18, NUDT4, NUDT6, NUDT7, NUP93, OCRL, OGN, OLFML3, OLIG1, OPHN1, ORAI1, ORMDL3, OSBPL3, OSBPL6, OSGIN1, OSMR, OSR1, OSR2, OSTF1, OTOA, OTUD7A, P2RY13, P2RY2, P3H3, PACRG, PACSIN1, PADI4, PAK1, PAK3, PALLD, PALM, PALMD, PARD6G, PARP16, PARP4, PARP8, PBK, PBX3, PCBD1, PCGF5, PCSK2, PCYOX1L, PCYT2, PDE1B, PDE3B, PDE4D, PDE4DIP, PDGFC, PDGFRA, PDGFRB, PDGFRL, PDIA5, PDK1, PDLIM4, PDPN, PECAM1, PEG3, PELI1, PEPD, PEX19, PFKP, PFN2, PGD, PHC1, PHEX, PHF19, PHGDH, PHLDA1, PHLPP1, PHYKPL, PIGO, PIGP, PIK3CG, PIP4K2A, PIP4P1, PIPOX, PKP1, PKP2, PKP4, PLA1A, PLA2G15, PLAAT1, PLAT, PLAU, PLCD3, PLD4, PLEKHA1, PLEKHA6, PLEKHG2, PLEKHG4, PLEKHH1, PLEKHM1, PLIN2, PLIN3, PLK2, PLOD2, PLPP1, PLS3, PLSCR4, PLXDC1, PMAIP1, PMEPA1, PMP22, PODXL, POLR2F, PPARG, PPARGC1B, PPFIBP2, PPIB, PPIC, PPP1R14C, PPP1R3B, PPP1R9A, PPP2R2C, PRELP, PRIMA1, PRKCA, PRKCB, PRKD1, PRKD3, PRKX, PROKR1, PROS1, PRPF6, PRR15, PRR7, PRRX2, PSAT1, PSMA7, PSMB1, PSMC3, PSME1, PSME4, PTCHD1, PTEN, PTER, PTHLH, PTK7, PTN, PTPN22, PTPRB, PTPRM, PTPRS, PTPRT, PYGL, RAB15, RAB17, RAB29, RAB32, RAB3IP, RAB6A, RALGPS2, RASGRP1, RASGRP3, RASL10A, RBMS1, RBP1, RBP2, RCAN1, RCAN2, RCSD1, RDH10, REM2, RENBP, RFTN1, RFX2, RGMA, RGS10, RHBDD2, RHOBTB3, RHOD, RIN3, RIPPLY3, RNASE4, RND3, RNF125, RNF130, RNF43, RNPEP, ROBO1, ROBO4, ROR2, RORA, RORC, RPL22L1, RPS6KA2, RRAD, RTL6, RYR3, S100A3, S100A4, SAMD9L, SATB1, SCAND1, SCARA3, SCARA5, SCARF2, SCG2, SCHIP1, SCIN, SCML4, SCN5A, SCRN1, SCT, SDC2, SDC3, SDC4, SDHD, SDK1, SEC11C, SEC16B, SEC61B, SEC63, SEMA3B, SEMA5A, SERAC1, SERPIND1, SERPINF1, SERPINH1, SERTAD2, SFRP2, SFRP4, SFXN3, SGPL1, SGPP1, SH3BGRL, SH3BP2, SH3D19, SH3RF1, SH3RF3, SH3YL1, SHANK3, SHF, SHMT1, SIRPA, SKP2, SLC12A2, SLC12A3, SLC14A2, SLC16A11, SLC16A9, SLC20A1, SLC24A3, SLC25A11, SLC25A13, SLC25A37, SLC25A45, SLC29A1, SLC29A3, SLC2A1, SLC2A3, SLC2A6, SLC30A2, SLC38A4, SLC41A2, SLC49A3, SLC4A1, SLC4A7, SLC67A2, SLC68A1, SLC6A8, SLC6A9, SLC7A5, SLC9A2, SLCO2B1, SLCO4A1, SLITRK4, SMAD3, SMO, SMTN, SNCA, SNED1, SNX1, SNX10, SNX30, SNX33, SNX7, SORCS3, SORD, SOWAHB, SOX10, SOX18, SP6, SPAG1, SPATA13, SPC24, SPINK2, SPOP, SPP1, SPSB1, SQLE, SRI, SRPX, SRPX2, SSBP4, ST3GAL4, ST3GAL6, ST6GAL1, ST6GALNAC4, ST7, ST8SIA2, STAB1, STAC, STAC2, STAC3, STARD10, STARD13, STARD8, STAU1, STC1, STK39, STMN2, STX7, SULF1, SULT2B1, SV2A, SWAP70, SYN1, SYT11, SYT16, SYTL4, TAL1, TAL2, TAMALIN, TBC1D9, TBCA, TBX15, TBX3, TCERG1L, TCF7L2, TCTA, TENM4, TES, TGFB2, TGFBI, TGFBR2, THBD, THBS2, THSD1, TIMP2, TLCD1, TLE1, TLR2, TLR7, TMEM119, TMEM177, TMEM38A, TMEM41A, TMEM47, TMEM86A, TMIE, TMOD1, TMPO, TMT1B, TNC, TNFAIP2, TNFRSF11A, TNFSF13, TNFSF13B, TNS1, TOR3A, TOX3, TP53, TPD52L1, TPH2, TPI1, TPM1, TPST1, TRAF4, TRIM2, TRIM47, TRIM54, TRIM67, TRPV4, TSPAN14, TSPAN6, TUBA4A, TUBB2B, TULP4, TWIST1, TXNL1, TXNRD2, TYROBP, UACA, UAP1, UAP1L1, UBE2L6, UBTD1, UCHL1, UCN, UNC119, UNC5C, UPP1, USP6NL, VAV1, VAV3, VCAM1, VCAN, VEGFC, VMP1, VPS36, VPS37B, VTN, WASF1, WBP4, WFDC2, WFS1, WHRN, WNT10A, WWTR1, XDH, XPNPEP2, ZAN, ZBTB10, ZBTB20, ZC3H6, ZCCHC12, ZCCHC3, ZDHHC14, ZEB1, ZEB2, ZFHX4, ZFPM1, ZFPM2, ZFYVE9, ZIC1, ZMAT4, ZMIZ1, ZNF18, ZWINT
Column: PATH-265-316-s009.xlsx-Sheet1-Unnamed_3

Genes (475): ABCB6, ABCC9, ABLIM2, ABLIM3, ACHE, ACOT11, ACOT7, ACSS2, ACTC1, ACTL6A, ADAMDEC1, ADCY2, ADPRHL1, ADSS1, AGL, AGO2, AGPAT4, ALG5, ANKRD39, ANLN, ANXA1, ANXA2, ANXA3, ANXA5, ANXA8, ANXA9, AOC3, AP1S1, AP3B1, AP4S1, APLP1, APOL3, ARHGAP22, AS3MT, ASB2, ASCC2, ASF1B, ATOH8, ATP1A2, ATP2A2, ATP6V0A1, ATP9A, B3GALNT1, B3GALT5, BAG4, BANF1, BBS12, BBX, BCL2, BCL2L2, BCL9L, BEST1, BFAR, BMP3, BMP4, BMP6, BNIP3L, C1QTNF5, CACNA1G, CACNA1S, CACNA2D3, CACNB1, CALM2, CAMK2A, CAMK2B, CAPG, CAV3, CCL25, CCND3, CDC42, CDK2AP2, CDK4, CDK5R1, CELA1, CENPH, CENPK, CENPP, CERS2, CETN3, CFAP263, CGRRF1, CHRD, CHRNA4, CIDEA, CKB, CLASP1, CLDN2, CMTM4, CMTM5, COL15A1, COL25A1, COL26A1, COL4A1, CORO1C, COX5B, CSDC2, CTTNBP2NL, CUX1, CXCL1, CYGB, DAG1, DAP, DBF4, DBNDD1, DCX, DDR1, DDX20, DDX28, DDX41, DDX52, DEXI, DLGAP4, DLK1, DNAJA4, DNAJC2, DNMT1, DOK1, DOK5, DOLK, DPH1, DRD4, DRG1, DTX1, DUSP28, EBNA1BP2, ECM1, EHD3, ELN, EME1, EMID1, ENPP6, EPHA4, EPHB3, EPS8, ERCC4, ERLIN1, ERRFI1, ESR1, ETAA1, EVI2A, EXOSC8, FABP3, FAIM, FBXO3, FEN1, FGFRL1, FLNB, FMOD, FOSL1, FRY, FXYD1, FXYD6, FZD10, FZD4, FZD7, FZD9, G0S2, GABPA, GALNT18, GALR2, GDF1, GET1, GET3, GFRA4, GGT7, GINS4, GJA5, GMPS, GNA14, GNAS, GNG5, GOLT1B, GPC3, GPCPD1, GPD2, GPLD1, GPR20, GPRASP1, GPRC5C, GPX1, GPX3, GTF2H2, GUCY1A1, GUCY1B1, GYS1, H2BC21, HDGF, HES6, HEXIM1, HHATL, HHIP, HIBADH, HIP1, HJV, HM13, HMGA1, HMGCS2, HMGN1, HNRNPUL1, HR, HRC, HSPA4L, HSPB7, IBSP, IGDCC3, IGDCC4, IGF1, IGF1R, IGF2BP2, IGFBP3, IGFBP7, INHA, INPPL1, ISL1, ISLR, ITGA9, ITGB3BP, ITIH3, ITM2A, JAG2, JOSD2, KANK4, KAZALD1, KCNC1, KCNE5, KCNK2, KCNN4, KDM5B, KHDRBS3, KLHL29, KRABD3, KREMEN2, LAMC1, LGALS1, LIG1, LIMS2, LIN7A, LIX1, LMTK1, LRRC59, LRRN2, LY6E, LYPD1, MACROH2A1, MAGED2, MAGOH, MARK1, MAST4, MATN4, MB, MCM4, ME2, MED11, MED25, MEOX1, MFAP4, MGLL, MKRN3, MOB4, MPC2, MPP3, MR1, MRE11, MRPL22, MSH6, MSX1, MYBBP1A, MYBPH, MYL1, MYL10, NAA15, NAA35, NANS, NCALD, NCOA1, NDC1, NDUFA10, NEB, NFIA, NFKBIZ, NHERF2, NIP7, NIPSNAP3A, NKX2-5, NMD3, NMRK2, NOG, NOTCH3, NPR2, NQO2, ORC5, ORC6, OTUB2, P2RY2, PACS2, PACSIN1, PACSIN3, PAICS, PALM2AKAP2, PALMD, PAPSS1, PAQR4, PBXIP1, PCBP4, PCCB, PCDHA5, PCDHB10, PCDHB12, PCDHB14, PCDHB3, PDCD2L, PDE1A, PDE4DIP, PEX19, PHACTR2, PHGDH, PHLDA3, PI4K2B, PIK3CB, PITX1, PITX3, PIWIL2, PKN2, PLEKHA4, PLEKHB2, PLEKHG2, PLPP3, PLSCR1, PLXNA2, POLD2, POLE, POLE3, POLRMT, PORCN, PPARGC1B, PPIA, PPID, PPP1R14A, PPP1R14C, PPP1R9A, PRC1, PRDX1, PRICKLE1, PRKAG3, PRKG2, PRPSAP2, PSIP1, PSMA2, PSMG1, PTCH2, PTH1R, RAMP2, RAPSN, RASA1, RB1, RECK, RERG, RFC4, RGL1, RHBDL3, RNASEH2A, RNPEPL1, RPP30, RTL3, RYK, RYR1, S100A10, S100A4, S100A6, SCN1B, SCN3B, SCUBE1, SDCBP, SEC61B, SEMA3B, SEMA6B, SEMA6C, SERF1A, SFXN3, SGCA, SH2B2, SH3KBP1, SHISA2, SHISA5, SHOX2, SIRT2, SIRT5, SLC22A17, SLC29A4, SLC35B3, SLC38A5, SLC4A3, SLC6A13, SLK, SMC4, SMOC1, SNRPD1, SNRPN, SNURF, SNX9, SOSTDC1, SOX13, SOX8, SP6, SP7, SPP1, SPTLC1, SRPK2, SRPK3, SSR2, STAMBPL1, STARD3NL, STAT5A, STRADB, SUPT4H1, SUV39H1, SVEP1, SVIL, SYPL1, TAC4, TAS1R1, TBCA, TBX1, TBX2, TBXA2R, TCEA2, TCEAL5, TCEAL6, TCEAL7, TDRKH, TET1, TEX10, TEX14, TFDP1, TGFB2, TGFB3, THBD, TIMP1, TK1, TMEM128, TMEM132E, TMEM25, TNFRSF19, TNNI1, TOP2A, TPBG, TRAF3IP3, TRAK2, TRIM33, TRIM62, TRMT1, TSPAN12, TSPO, TUBA1C, TUFT1, TYMS, UBAC1, UBE2E3, UBE3A, UCP3, UHRF2, UMPS, UPF3A, UTP4, VAMP8, VIT, WFDC1, WIF1, WNT5A, XRCC4, ZCCHC3, ZFP30, ZNF106, ZNF423, ZSWIM4
Column: PATH-265-316-s007.xlsx-Sheet1-Unnamed_3

Genes (153): ABCC9, ABLIM2, ABLIM3, ACTC1, AGL, ANXA9, AOC3, ARHGAP22, ASB2, ATOH8, ATP6V0A1, ATP9A, B3GALT5, BFAR, CACNA1G, CACNA1S, CACNA2D3, CAMK2B, CAPG, CAV3, CCL25, CCND3, CDC42, CDK5R1, CETN3, CFAP263, CGRRF1, CLASP1, CMTM5, COL15A1, COL25A1, COL4A1, CORO1C, CTTNBP2NL, DAP, DNMT1, DOK1, DOK5, EHD3, ELN, EMID1, ENPP6, EPHA4, EPHB3, EPS8, ESR1, FAIM, FEN1, FMOD, FOSL1, FRY, FXYD1, FXYD6, FZD4, FZD7, GJA5, GNA14, GNAS, GPX3, HHATL, HIBADH, HIP1, HMGA1, HR, HRC, IGF1, IGF1R, IGF2BP2, INHA, ISLR, ITGA9, ITIH3, JAG2, JOSD2, KCNC1, KCNK2, KHDRBS3, LAMC1, LIMS2, LIN7A, LIX1, LMTK1, LRRN2, LY6E, MAST4, MB, MEOX1, MFAP4, MGLL, MKRN3, MSH6, MYL1, NANS, NCALD, NEB, NFIA, NFKBIZ, NPR2, NQO2, PACSIN1, PCBP4, PCDHB10, PCDHB12, PDE1A, PEX19, PHACTR2, PIK3CB, PITX3, PIWIL2, PLEKHA4, PLEKHB2, PLXNA2, PPP1R14A, PPP1R14C, PRC1, PRICKLE1, PRKAG3, PRPSAP2, PTCH2, RAMP2, RERG, RGL1, RNASEH2A, RYR1, S100A4, SCUBE1, SDCBP, SGCA, SLC6A13, SMOC1, SNRPD1, SNRPN, SNURF, SNX9, SP6, SPP1, SRPK2, SSR2, SVEP1, SVIL, TAC4, TBX1, TBX2, TDRKH, TEX14, THBD, TMEM132E, TMEM25, TNFRSF19, TRAK2, UBE2E3, VIT, ZCCHC3
Column: PATH-265-316-s006.xlsx-Sheet1-Table_S8_Differentially_methylated_expressed_genes_in_mouse_myogenic_factor_Myf5_versus_paired_box_7_Pax7_tumours

Paper: PMC11794984 (part 2 of 2)
